Paper: PMC8001048
Gene lists read by software from the paper's tables and supplementary files (Rummagene). Names were converted to human gene symbols, whatever the organism studied; row order is not kept.

Column: pharmaceutics-13-00344.nxml--Formulation
Caption: (pH 6.8) of RXB-ASDs, prepared as shown in Figure 1 with various polymer compositions (**Table 1**)  Formulation of hot-melt extruded RXB-ASDs using various polymer mixturesRXBF1F2F3F4F5F6F7F8F9F10F11
Genes (9): ATP5PF, F10, F11, F2, F3, F5, F7, F8, F9
